Paper: PMC12306642
Gene lists read by software from the paper's tables and supplementary files (Rummagene). Names were converted to human gene symbols, whatever the organism studied; row order is not kept.

Column: v1.xml-Table_3-Gene
Genes (17): ATM BRCA1 BRCA2 CDH1 CHEK2 HOXB13 MLH1 MSH2 MSH6 NF1 PALB2 PMS2 POLE PTEN RAD51D SDHA TP53
